Paper: PMC7650263
Gene lists read by software from the paper's tables and supplementary files (Rummagene). Names were converted to human gene symbols, whatever the organism studied; row order is not kept.

Column: 12957_2020_Article_2010.nxml--Gene_stable_ID
Caption: and develop a prognostic model to predict OS. Twelve genes (EZH2, coefficient = − 3.3602**1**)  General information of the 12 genes in the prognostic risk scoreKIF2CTRAIPPRMT1PUS7LAS1LNUSAP1MKI67PBKCOL1A1EZH2NEDD4LNCAPD3
Genes (12): BCL3 COL1A1 EZH2 KIF2C LAS1L MKI67 NCAPD3 NEDD4L NUSAP1 PRMT1 PUS7 TRAIP

Column: 12957_2020_Article_2010.nxml--Gene_name
Genes (12): COL1A1 EZH2 KIF2C LAS1L MKI67 NCAPD3 NEDD4L NUSAP1 PBK PRMT1 PUS7 TRAIP
